Paper: PMC13642967
Source: Rummagene, which extracts columns of genes from supplementary tables. Genes are given as human symbols even where the study used another organism, and not in the table's order.

Column: BLOOD_BLD-2025-031615-mmc2.xlsx-CRISPRi_depletion-gene
Genes (50): AFF3, ANP32B, CABIN1, CBX3, CCDC71L, CHD4, CMIP, COPS8, CPSF7, CRAMP1, CREBBP, CSNK2A1, DCAF15, DUS2, EDF1, EHMT2, FAM120A, FYRD1, H1-4, H1-5, HDAC1, HDAC8, KDM2B, MCTS1, MIER3, MTA2, MTA3, MYB, NFKB2, PCGF1, PDE7A, PRKDC, PSIP1, RANBP1, RBM26, RCOR1, RING1, SCAF1, SLC30A1, SPI1, STAG2, SUPT7L, TADA1, TAF6L, USP7, YTHDF2, ZBTB2, ZEB1, ZEB2, ZMYM4

Column: BLOOD_BLD-2025-031615-mmc2.xlsx-CRISPRi_enrichment-gene
Genes (85): AHR, ANKMY2, ANKRD52, ARNT, BAK1, BAX, BCL2L11, BIK, BRD1, BRD9, CALR3, CHEK2, CLEC12A, CPNE1, CTDSPL2, CYP51A1, DDA1, ELAVL1, ERF, ETV3, FUBP3, GFUS, GNGT1, H2AZ1, H3C14, HDAC3, HDAC7, HGSNAT, HMG20A, ING3, IRF2, JMJD1C, KAT7, LSM14A, MAT2B, MED12, MED16, MED23, MED24, NCOR1, NFKBIA, NFKBIB, NFKBIE, NSD1, PA2G4, PAN2, PAN3, PDCD5, PHF14, PHF23, PIGL, PMAIP1, PRR12, PRRC2C, PUM1, QRICH1, RBBP7, RELB, RLF, RREB1, SETD1B, SIN3B, SINHCAF, SIRT6, SOX2, SRCAP, SRRD, SRSF1, SS18, SSR1, TAF4, TBL1XR1, TFAP4, TFEC, TGIF2, TNNC1, TRIM33, UXS1, YEATS4, ZFP36L1, ZFR, ZMYM3, ZNF148, ZNF281, ZNF460

Column: BLOOD_BLD-2025-031615-mmc3.xlsx-BCOR_vs_IgG_DMSO-Unnamed_1; BLOOD_BLD-2025-031615-mmc3.xlsx-PCGF6_vs_IgG_DMSO-Unnamed_1; BLOOD_BLD-2025-031615-mmc3.xlsx-BCOR_DOT1Li_vs_DMSO-Unnamed_1; BLOOD_BLD-2025-031615-mmc3.xlsx-PCGF6_DOT1Li_vs_DMSO-Unnamed_1; BLOOD_BLD-2025-031615-mmc4.xlsx-PCGF6_vs_IgG_DMSO-Unnamed_1
Genes (1643): AARS1, AASDHPPT, AATF, ABCD3, ABCE1, ABCF1, ABCF2, ABCF3, ABI1, ABLIM1, ACAA1, ACAA2, ACACA, ACADM, ACAP1, ACAT2, ACIN1, ACLY, ACO2, ACOT7, ACOT8, ACOX1, ACP1, ACTG1, ACTL6A, ACTN4, ACTR1A, ACTR2, ACTR3, ADAM10, ADAR, ADD1, ADNP, ADSL, ADSS2, AGL, AGPS, AHCTF1, AHCY, AHSA1, AIMP1, AIMP2, AIP, AKAP17A, AKAP8, AKAP8L, AKAP9, AKR1B1, ALDH18A1, ALDOA, ALKBH5, ALYREF, ANAPC7, ANP32A, ANP32E, ANXA11, AP2M1, APBB1IP, APEX1, API5, AQR, ARCN1, ARF5, ARFGAP2, ARGLU1, ARHGAP15, ARHGAP17, ARHGAP45, ARHGDIA, ARHGDIB, ARHGEF1, ARHGEF18, ARHGEF2, ARID1A, ARL6IP4, ARMC6, ARPC1B, ARPC2, ARPC3, ARPC4, ARPC5, ARPC5L, ASH1L, ASH2L, ASNS, ATAD2, ATAD3A, ATAD3B, ATF7IP, ATIC, ATP1A1, ATP2A2, ATP5F1A, ATP5F1B, ATP5F1C, ATP5IF1, ATP5MG, ATP5PB, ATP5PO, ATP6V1A, ATXN10, ATXN2, ATXN2L, AURKB, BAG2, BANF1, BAZ1B, BCAS2, BCCIP, BCKDHA, BCKDK, BCL6, BCLAF1, BCOR, BCR, BIRC6, BLM, BOLA2, BOP1, BPNT1, BRD1, BRD2, BRD4, BRIX1, BTF3, BTK, BUB3, BUD13, BUD31, BYSL, BZW1, BZW2, C11orf98, C19orf47, C1QBP, C9orf78, CACTIN, CACYBP, CAD, CAND1, CAP1, CAPRIN1, CAPZA1, CAPZB, CARHSP1, CARM1, CARS1, CASC3, CASP1, CAT, CBFB, CBLL1, CBX1, CBX3, CBX4, CBX5, CCAR1, CCAR2, CCDC12, CCDC124, CCDC47, CCDC50, CCDC61, CCDC77, CCDC86, CCDC88A, CCNB1, CCNB2, CCNT1, CCT2, CCT3, CCT4, CCT5, CCT6A, CCT7, CCT8, CD2AP, CD2BP2, CDC37, CDC40, CDC5L, CDC73, CDCA8, CDK1, CDK12, CDK5RAP2, CDK9, CDKN2AIP, CDV3, CEBPZ, CELF1, CENPE, CENPV, CEP131, CEP152, CEP55, CFL1, CHAMP1, CHCHD3, CHD2, CHD3, CHD4, CHEK1, CHEK2, CHERP, CHMP1A, CHMP4B, CHORDC1, CHTF18, CHTOP, CIAPIN1, CIRBP, CKAP4, CKAP5, CKS2, CLASP1, CLIC1, CLINT1, CLK2, CLK3, CLPX, CLTA, CLTC, CLUH, CMPK1, CMTR1, CNDP2, CNN2, CNOT1, CNOT2, CNOT3, COMMD3, COPA, COPB1, COPB2, COPE, COPG1, COPS2, CORO1A, CORO1C, CORO7, COX5A, CPNE1, CPNE3, CPSF1, CPSF2, CPSF3, CPSF6, CPSF7, CRKL, CRLF3, CRNKL1, CROCC, CRYBG1, CS, CSDE1, CSE1L, CSK, CSNK1A1, CSNK1D, CSTF1, CSTF2, CSTF3, CTBP1, CTNNBL1, CTPS1, CUL3, CUL9, CWC15, CWC22, CWC25, CWC27, CXXC1, CYFIP2, CZIB, DAP3, DARS1, DARS2, DBNL, DBR1, DBT, DCAF13, DCAF7, DCK, DCTN1, DCTN2, DDB1, DDOST, DDX1, DDX17, DDX18, DDX20, DDX21, DDX23, DDX24, DDX27, DDX28, DDX39A, DDX39B, DDX41, DDX42, DDX46, DDX47, DDX5, DDX50, DDX52, DDX54, DDX55, DDX56, DDX6, DECR1, DECR2, DEK, DERPC, DHFR, DHTKD1, DHX15, DHX16, DHX30, DHX36, DHX38, DHX8, DHX9, DIAPH1, DIDO1, DIMT1, DIS3, DKC1, DLAT, DLD, DLST, DNAJA1, DNAJA2, DNAJA3, DNAJB1, DNAJC7, DNAJC8, DNAJC9, DNLZ, DNM1L, DNM2, DNMT1, DNTTIP2, DOCK2, DOCK8, DPF2, DPY30, DPYSL2, DR1, DRG1, DTYMK, DUS3L, DUSP11, DUT, DYNC1H1, DYNC1I2, DYNC1LI1, DYNLL1, E2F6, EBNA1BP2, ECH1, ECI1, ECI2, EDC3, EDC4, EDF1, EEF1B2, EEF1D, EEF1E1, EEF1G, EEF2, EEFSEC, EFTUD2, EHBP1L1, EHD1, EHMT1, EHMT2, EIF1, EIF2A, EIF2AK2, EIF2B3, EIF2B4, EIF2D, EIF2S1, EIF2S2, EIF3A, EIF3B, EIF3D, EIF3E, EIF3F, EIF3G, EIF3H, EIF3I, EIF3J, EIF3K, EIF3L, EIF3M, EIF4A1, EIF4A2, EIF4A3, EIF4B, EIF4E, EIF4G1, EIF4G2, EIF4H, EIF5, EIF5B, EIF6, ELAC2, ELAVL1, ELF1, ELMO1, ELOB, ELP4, EMG1, ENO1, ENY2, EPB41, EPB41L2, EPM2AIP1, EPRS1, ERAL1, ERH, ESD, ETF1, ETFB, ETS1, ETV6, EVL, EWSR1, EXOSC10, EXOSC2, EXOSC3, EYA3, EZR, F2, FABP5, FAM107B, FAM111B, FAM120A, FANCI, FARSA, FARSB, FASN, FASTKD2, FASTKD4, FASTKD5, FAT3, FAU, FBL, FDPS, FEN1, FERMT3, FH, FIP1L1, FKBP3, FKBP4, FKBP5, FLII, FLNA, FLNB, FLOT1, FMR1, FPGS, FRA10AC1, FRG1, FTSJ3, FUBP1, FUBP3, FUS, FXR1, FXR2, FYTTD1, G3BP1, G3BP2, GADD45GIP1, GALK1, GAPDH, GARS1, GART, GATAD2A, GATAD2B, GCN1, GDI2, GEMIN4, GEMIN5, GFM1, GFPT1, GGA2, GIGYF2, GINS1, GINS3, GLRX3, GLYR1, GMFG, GMPS, GNL2, GNL3, GNL3L, GOLGA3, GOT2, GPATCH4, GPI, GPKOW, GPN1, GPN3, GRB2, GRIPAP1, GRK2, GRSF1, GRWD1, GSTK1, GSTP1, GTF2B, GTF2E1, GTF2E2, GTF2F1, GTF2F2, GTF2I, GTF3C1, GTF3C4, GTF3C5, GTPBP1, GTPBP10, GTPBP4, H1-10, H1-2, H1-3, H1-4, H1-5, H2AC21, H2AX, H2BC21, H2BC26, H3-7, H4C1, HADH, HADHB, HAT1, HAUS4, HAUS6, HAUS8, HBS1L, HCFC1, HCLS1, HDAC1, HDGF, HDHD5, HDLBP, HEATR1, HEATR3, HELLS, HGS, HINT1, HIP1R, HIRA, HLTF, HMCES, HMG20A, HMGA1, HMGB1, HMGB2, HMGB3, HMGCS1, HMGN2, HMMR, HNRNPA0, HNRNPA1, HNRNPA1L3, HNRNPA2B1, HNRNPA3, HNRNPAB, HNRNPC, HNRNPD, HNRNPDL, HNRNPF, HNRNPH1, HNRNPH2, HNRNPH3, HNRNPK, HNRNPL, HNRNPM, HNRNPR, HNRNPU, HNRNPUL1, HNRNPUL2, HP1BP3, HSD17B10, HSD17B4, HSDL2, HSP90AA1, HSP90AB1, HSPA5, HSPA8, HSPA9, HSPD1, HSPH1, HTATSF1, HUWE1, HYPK, IARS1, IDH2, IDH3A, IDH3B, IFI16, IGF2BP1, IGF2BP3, IK, IKZF1, IKZF3, IL16, ILF2, ILF3, ILKAP, IMMT, IMP4, IMPDH1, IMPDH2, INCENP, ING5, INPP5D, IPO4, IPO7, IQGAP1, IQGAP2, IRAG2, IRF4, ISG20, ISY1, IWS1, JPT2, KANK2, KARS1, KAT14, KAT7, KAT8, KCTD18, KCTD20, KDM1A, KDM2B, KDM3B, KDM5C, KDM5D, KGD4, KHDC4, KHDRBS1, KHSRP, KIF11, KIF13B, KIF15, KIF22, KIF2A, KIF2C, KIF4A, KIF5B, KIFC1, KLF13, KNTC1, KPNA2, KPNB1, KRR1, L3MBTL2, LARP1, LARP4, LARP4B, LARP7, LARS1, LAS1L, LASP1, LBR, LCK, LCP1, LDHA, LDHB, LENG8, LIG1, LIG3, LIMA1, LIMD2, LLPH, LMAN1, LMNA, LMNB1, LMNB2, LONP1, LONP2, LPXN, LRCH4, LRPPRC, LRRC47, LRRC59, LRRFIP1, LRRFIP2, LSG1, LSM12, LSM14A, LSM4, LSP1, LTA4H, LUC7L, LUC7L2, LUC7L3, MAD1L1, MAGOHB, MAP1A, MAP2K1, MAP4, MAP4K1, MAP7D1, MAPRE1, MAPRE2, MARS1, MAT2A, MATR3, MAX, MBD2, MBD3, MBIP, MBNL1, MCCC1, MCCC2, MCM2, MCM3, MCM4, MCM5, MCM6, MCM7, MCRS1, MDC1, MDH1, MDH2, MDN1, MEAF6, MED1, MED14, MEF2B, MEF2D, MEMO1, METAP1, METAP2, METTL3, MFAP1, MGA, MIB1, MIF, MKI67, MLH1, MNAT1, MORC2, MORC4, MPHOSPH10, MPHOSPH8, MRE11, MRPL1, MRPL11, MRPL12, MRPL13, MRPL14, MRPL15, MRPL17, MRPL27, MRPL28, MRPL3, MRPL38, MRPL39, MRPL40, MRPL41, MRPL45, MRPL47, MRPL48, MRPL51, MRPL53, MRPS11, MRPS15, MRPS18B, MRPS2, MRPS22, MRPS23, MRPS25, MRPS26, MRPS27, MRPS28, MRPS30, MRPS31, MRPS33, MRPS34, MRPS5, MRPS6, MRPS7, MRPS9, MRTO4, MSH2, MSH6, MSN, MTA1, MTA2, MTA3, MTDH, MTHFD1, MTHFD1L, MTPAP, MTPN, MTREX, MYBBP1A, MYCBP2, MYEF2, MYH10, MYH11, MYH14, MYH9, MYL6, MYO18A, MYO1E, MYO1G, N4BP3, NAA10, NAA15, NAA50, NACA, NACC1, NAGK, NAMPT, NANS, NAP1L1, NAP1L4, NAPA, NARS1, NASP, NAT10, NCAPD2, NCAPG, NCAPH, NCBP1, NCBP2, NCBP3, NCKAP1L, NCOA5, NDC80, NDUFS2, NEDD8, NEK9, NELFE, NEMF, NFKB2, NGDN, NHERF1, NIFK, NIP7, NKAP, NKRF, NMD3, NMT1, NOB1, NOC2L, NOC3L, NOC4L, NOL10, NOL6, NOL7, NOL9, NOLC1, NONO, NOP14, NOP16, NOP2, NOP53, NOP56, NOP58, NOSIP, NPEPPS, NPLOC4, NPM1, NPM3, NSA2, NSFL1C, NSUN2, NSUN5, NTPCR, NUCLEOLIN, NUDC, NUDCD2, NUDT21, NUF2, NUFIP2, NUGGC, NUMA1, NUP107, NUP133, NUP153, NUP155, NUP160, NUP205, NUP210, NUP214, NUP35, NUP50, NUP88, NUP93, NUP98, NUSAP1, NXF1, OARD1, OGDH, OLA1, OPA1, OSBPL3, OSTF1, OTUB1, OTUD4, OTUD6B, PA2G4, PABPC1, PABPC4, PABPN1, PACSIN2, PAF1, PAICS, PAK2, PALM2AKAP2, PAPSS1, PARN, PARP1, PARP4, PATL1, PATZ1, PAX5, PAXBP1, PBK, PBRM1, PCBP1, PCBP2, PCF11, PCGF1, PCGF6, PCM1, PCMT1, PCNA, PCNP, PCNT, PDAP1, PDCD11, PDCD4, PDCD5, PDCD6, PDCD6IP, PDE12, PDHA1, PDHB, PDHX, PDIA3, PDLIM1, PDLIM7, PDS5A, PDS5B, PEF1, PELO, PELP1, PES1, PFAS, PFDN1, PFDN2, PFDN6, PFKM, PFKP, PFN1, PGAM5, PGD, PGK1, PHB1, PHB2, PHF12, PHF3, PHF5A, PHF6, PHGDH, PHRF1, PIBF1, PIN1, PIN4, PINX1, PKM, PLAA, PLCG2, PLEC, PLIN3, PLK1, PLRG1, PML, PMPCA, PNN, PNO1, PNPT1, POGZ, POLD1, POLD2, POLDIP3, POLE3, POLR1C, POLR1D, POLR1E, POLR2A, POLR2B, POLR2C, POLR2E, POLR2M, POLR3A, POLR3B, POLR3D, POLR3E, POLR3F, POLR3K, POLRMT, PON1, PPA1, PPAN, PPHLN1, PPIA, PPIB, PPIG, PPIH, PPIL2, PPIL4, PPM1A, PPM1G, PPP1CA, PPP1CB, PPP1R10, PPP1R12A, PPP1R18, PPP1R8, PPP1R9B, PPP2R1A, PPP2R1B, PPP2R2A, PPWD1, PQBP1, PRDX1, PRDX2, PRDX5, PRDX6, PRKAR2B, PRKCD, PRKDC, PRKRA, PRMT1, PRMT5, PRP4K, PRPF19, PRPF3, PRPF31, PRPF38A, PRPF38B, PRPF39, PRPF4, PRPF40A, PRPF6, PRPF8, PRPS2, PRRC2A, PRRC2B, PRRC2C, PSIP1, PSMA1, PSMA2, PSMA3, PSMA4, PSMA5, PSMA6, PSMC1, PSMC2, PSMC3, PSMC4, PSMC5, PSMC6, PSMD1, PSMD10, PSMD11, PSMD12, PSMD13, PSMD2, PSMD3, PSMD4, PSMD6, PSMD7, PSMD9, PSME1, PSME2, PSME3, PSMG1, PSPC1, PTBP1, PTBP3, PTCD3, PTK2B, PTPN2, PUF60, PUM1, PUM3, PYCR1, PYCR2, PYCR3, PYM1, QARS1, QKI, RAB10, RAB1B, RAB3IP, RAB7A, RAC2, RACK1, RAD21, RAD50, RAE1, RALY, RAN, RANBP1, RANBP2, RANBP3, RANGAP1, RARS1, RASAL3, RAVER1, RBBP4, RBBP5, RBBP6, RBBP7, RBFOX2, RBM10, RBM12, RBM12B, RBM14, RBM15, RBM15B, RBM17, RBM22, RBM25, RBM26, RBM27, RBM28, RBM3, RBM33, RBM34, RBM39, RBM4, RBM42, RBM5, RBM6, RBM7, RBM8A, RBMX2, RBX1, RCC1, RCC2, RCOR1, RCSD1, RECQL, RECQL5, REL, RERE, REXO4, RFC1, RFC2, RFC3, RFC4, RFC5, RFX5, RFXAP, RGS10, RHOA, RIF1, RING1, RIOX1, RNASEH2A, RNASEH2B, RNASEH2C, RNF114, RNF2, RNF20, RNF40, RNPS1, RPA1, RPA3, RPAP1, RPAP2, RPF2, RPL10, RPL10A, RPL11, RPL12, RPL13, RPL13A, RPL14, RPL15, RPL17, RPL18, RPL18A, RPL19, RPL21, RPL22, RPL22L1, RPL23, RPL23A, RPL24, RPL26, RPL27, RPL27A, RPL28, RPL29, RPL3, RPL30, RPL31, RPL32, RPL34, RPL35, RPL35A, RPL36, RPL36AL, RPL37A, RPL38, RPL4, RPL5, RPL6, RPL7, RPL7A, RPL7L1, RPL8, RPL9, RPLP2, RPN1, RPN2, RPRD2, RPS10, RPS11, RPS12, RPS13, RPS14, RPS15, RPS15A, RPS16, RPS17, RPS18, RPS19, RPS2, RPS20, RPS21, RPS23, RPS24, RPS25, RPS27, RPS27L, RPS28, RPS29, RPS3, RPS3A, RPS4X, RPS4Y1, RPS5, RPS6, RPS7, RPS8, RPS9, RRBP1, RRM1, RRM2, RRM2B, RRP1, RRP12, RRP15, RRP1B, RRP8, RRP9, RRS1, RSBN1L, RSL1D1, RSRC1, RSRC2, RTCA, RTCB, RTF1, RTF2, RTRAF, RUFY1, RUNX1, RUVBL1, RUVBL2, RYBP, SAFB, SAFB2, SAMD1, SAMHD1, SAP18, SAP30BP, SARNP, SARS1, SART1, SART3, SBDS, SCAF1, SCAF11, SCAF8, SCP2, SCYL3, SDAD1, SDHA, SEC16A, SEC23B, SEC24C, SEC31A, SEC61A1, SEC61B, SEH1L, SELENOH, SENP3, SEPTIN1, SEPTIN2, SEPTIN6, SEPTIN7, SEPTIN9, SERBP1, SERF2, SERPINB9, SET, SETD1A, SETDB1, SF1, SF3A1, SF3A2, SF3A3, SF3B1, SF3B2, SF3B3, SF3B5, SF3B6, SFPQ, SH3GL1, SH3GLB1, SHKBP1, SHMT1, SHMT2, SHOC2, SIN3A, SIN3B, SIPA1, SLC4A1AP, SLIRP, SLTM, SLU7, SMARCA4, SMARCA5, SMARCAD1, SMARCC1, SMARCC2, SMARCD1, SMARCD2, SMARCE1, SMC1A, SMC2, SMC3, SMC4, SMC5, SMCHD1, SMN1, SMNDC1, SMU1, SND1, SNIP1, SNRNP200, SNRNP27, SNRNP40, SNRNP70, SNRPA, SNRPA1, SNRPC, SNRPD1, SNRPD2, SNRPD3, SNRPE, SNU13, SNW1, SNX1, SNX2, SNX3, SNX5, SNX6, SON, SP1, SPAG9, SPC24, SPCS2, SPEN, SPTAN1, SPTBN1, SQSTM1, SRI, SRP14, SRP54, SRP68, SRP72, SRP9, SRPK1, SRPRA, SRRM1, SRRM2, SRRT, SRSF1, SRSF10, SRSF11, SRSF2, SRSF3, SRSF4, SRSF5, SRSF6, SRSF7, SRSF9, SS18, SSB, SSBP1, SSRP1, STAG2, STAP1, STAT2, STAU1, STAU2, STEEP1, STIP1, STK10, STMN1, STRAP, STRBP, STRN, STT3A, STT3B, SUGP2, SUGT1, SUMO2, SUPT16H, SUPT5H, SUPT6H, SURF6, SUZ12, SWAP70, SYF2, SYK, SYMPK, SYNCRIP, TAF15, TAGLN2, TALDO1, TARDBP, TARS1, TARS2, TASOR, TASOR2, TBCA, TBCB, TBL1XR1, TBL2, TBL3, TCEA1, TCERG1, TCF3, TCOF1, TCP1, TECR, TERF2, TERF2IP, TEX10, TFAM, TFDP1, TFDP2, TFIP11, TFRC, THOC2, THOC3, THRAP3, THYN1, TIA1, TIAL1, TIPRL, TKT, TLK1, TLN1, TMA16, TMA7, TMEM102, TMOD3, TMPO, TNPO1, TNPO3, TOE1, TOMM34, TOP1, TOP2A, TOP2B, TP53, TP53BP1, TPD52, TPGS1, TPM3, TPM4, TPR, TPX2, TRA2A, TRA2B, TRAP1, TRIM21, TRIM28, TRIM33, TRIM56, TRIP11, TRIR, TRMT10C, TRMT112, TRMT1L, TSEN34, TSLIG2, TSLIG3B, TSR1, TTC4, TTC9C, TTN, TUBA4A, TUBB, TUBB3, TUFM, TWF2, TXLNA, TXLNG, TXNDC17, TXNL1, TXNRD1, TYSND1, U2AF1, U2AF2, U2SURP, UBA1, UBA2, UBA5, UBAP2, UBAP2L, UBE2I, UBE2M, UBE2S, UBE3A, UBN2, UBR4, UBR5, UBTF, UBXN1, UCHL1, UFD1, UFL1, UHRF1, UNC45A, UPF1, UPF2, UQCRC1, UQCRC2, URI1, USO1, USP10, USP11, USP13, USP14, USP39, USP5, USP7, UTP14A, UTP18, UTP6, VARS1, VASP, VBP1, VCP, VDAC2, VIRMA, VPS16, VPS33A, VPS35, VPS4A, VPS4B, VRK1, WARS1, WBP11, WDHD1, WDR1, WDR18, WDR3, WDR33, WDR36, WDR5, WDR70, WDR74, WDR76, WDR82, WIPF1, WNK1, WTAP, XAB2, XPO1, XPO5, XRCC5, XRCC6, XRN2, YAF2, YARS1, YBX1, YBX3, YEATS2, YLPM1, YTHDC1, YTHDF1, YTHDF2, YWHAB, YWHAE, YWHAH, YWHAQ, YWHAZ, YY1, ZC3H11A, ZC3H13, ZC3H14, ZC3H15, ZC3H18, ZC3H4, ZC3HAV1, ZCCHC3, ZCCHC8, ZFC3H1, ZHX2, ZMYND8, ZNF207, ZNF22, ZNF318, ZNF326, ZNF346, ZNF592, ZNF598, ZNF622, ZNF638, ZNF687, ZNRF2, ZW10

Column: BLOOD_BLD-2025-031615-mmc4.xlsx-BCOR_vs_IgG_DMSO-Unnamed_1; BLOOD_BLD-2025-031615-mmc4.xlsx-BCOR_DOT1Li_vs_DMSO-Unnamed_1; BLOOD_BLD-2025-031615-mmc4.xlsx-PCGF6_DOT1Li_vs_DMSO-Unnamed_1
Genes (1660): AARS1, AASDHPPT, ABCE1, ABCF1, ABCF2, ABHD14B, ABI1, ACAA1, ACAA2, ACACA, ACADM, ACAP1, ACAT1, ACAT2, ACIN1, ACLY, ACO2, ACP1, ACTB, ACTL6A, ACTN4, ACTR1A, ACTR2, ACTR3, ADAR, ADD1, ADNP, ADSL, AGL, AHCY, AHSA1, AIMP1, AIMP2, AIP, AKAP13, AKAP17A, AKAP8, AKAP8L, AKAP9, AKR1A1, AKR1B1, AKR7A2, ALDH18A1, ALDOA, ALKBH5, ALYREF, ANKHD1, ANP32E, ANXA11, ANXA6, AP1B1, AP2B1, AP2M1, AP3S1, APEX1, API5, AQR, ARCN1, ARF5, ARGLU1, ARHGAP15, ARHGAP4, ARHGAP45, ARHGDIA, ARHGDIB, ARHGEF1, ARHGEF18, ARHGEF2, ARID1A, ARL14EP, ARL6IP4, ARMC1, ARMC6, ARPC1B, ARPC2, ARPC3, ARPC4, ARPC5, ARPC5L, ASCC3, ASH2L, ASNS, ATAD3A, ATAD3B, ATF7IP, ATIC, ATP1A1, ATP2A3, ATP5F1A, ATP5F1B, ATP5F1C, ATP5IF1, ATP5MF, ATP5MG, ATP5PB, ATP5PD, ATP5PO, ATP6V1A, ATP6V1B2, ATP6V1E1, ATP6V1H, ATXN10, ATXN2L, AURKB, BAG2, BANF1, BAZ1A, BAZ1B, BCAS2, BCKDHA, BCKDK, BCL6, BCLAF1, BCOR, BCR, BIRC6, BLK, BOLA2, BOP1, BPNT1, BRD1, BRD2, BRD4, BRIX1, BRPF1, BTBD10, BTF3, BTK, BUB3, BUD13, BUD31, BYSL, BZW1, BZW2, C11orf98, C19orf47, C9orf78, CACYBP, CAD, CALR, CAMK2D, CAND1, CANX, CAP1, CAPRIN1, CAPZA1, CAPZA2, CAPZB, CARHSP1, CARM1, CAT, CBFB, CBLL1, CBX1, CBX3, CBX5, CBX8, CC2D1A, CCAR1, CCAR2, CCDC12, CCDC124, CCDC137, CCDC138, CCDC25, CCDC47, CCDC6, CCDC61, CCDC77, CCDC86, CCDC88A, CCNB2, CCNT1, CCT2, CCT3, CCT4, CCT5, CCT6A, CCT7, CCT8, CD22, CD2AP, CD2BP2, CD79A, CD79B, CDC37, CDC40, CDC5L, CDC73, CDK1, CDK12, CDK2, CDK5RAP2, CDKN2AIP, CDV3, CEBPZ, CELF1, CENPE, CENPV, CEP131, CEP152, CEP290, CEP350, CEP55, CEP72, CHAF1B, CHAMP1, CHCHD3, CHD3, CHD4, CHEK1, CHERP, CHMP1A, CHTOP, CIAPIN1, CIRBP, CKAP2, CKAP4, CKAP5, CKS2, CLASP1, CLASP2, CLIC1, CLIC4, CLINT1, CLK3, CLPX, CLTA, CLTB, CLTC, CLUH, CMAS, CMPK1, CMTR1, CNDP2, CNN2, CNOT1, CNOT2, COLGALT1, COPA, COPB1, COPB2, COPE, COPG1, COPG2, COPS2, COPZ1, CORO1A, CORO1C, CORO7, COX5A, CPNE1, CPNE3, CPSF1, CPSF2, CPSF3, CPSF6, CPSF7, CRKL, CRLF3, CRNKL1, CROCC, CRYBG1, CS, CSDE1, CSE1L, CSK, CSNK1A1, CSNK1D, CSNK2B, CSPP1, CSRP1, CSTF1, CSTF2, CSTF3, CTBP1, CTBP2, CTNNBL1, CUL1, CUL3, CUL4A, CUL9, CUX1, CWC15, CWC22, CWC25, CWC27, CXXC1, CYFIP2, CYRIB, CZIB, DARS1, DARS2, DAZAP1, DBN1, DBNL, DBR1, DBT, DCAF13, DCAF7, DCAKD, DCK, DCTN1, DCTN2, DDB1, DDOST, DDX1, DDX10, DDX17, DDX18, DDX19B, DDX20, DDX21, DDX23, DDX24, DDX27, DDX39A, DDX39B, DDX3X, DDX3Y, DDX41, DDX42, DDX46, DDX47, DDX5, DDX50, DDX52, DDX54, DDX56, DDX6, DEF6, DEK, DHFR, DHTKD1, DHX15, DHX30, DHX36, DHX38, DHX8, DHX9, DIDO1, DIMT1, DIS3, DKC1, DLAT, DLD, DLST, DNAAF10, DNAAF5, DNAJA1, DNAJA2, DNAJB1, DNAJC10, DNAJC7, DNAJC8, DNAJC9, DNLZ, DNM1L, DNM2, DNMT1, DNTTIP2, DOCK2, DOCK8, DPY30, DPYSL2, DR1, DRG1, DRG2, DUS3L, DUSP11, DUT, DYNC1H1, DYNC1I2, DYNC1LI1, DYNLL1, E2F6, EBNA1BP2, ECI1, ECI2, EDC4, EDF1, EEF1A2, EEF1B2, EEF1D, EEF1E1, EEF1G, EEF2, EEPD1, EFHD2, EFTUD2, EHBP1L1, EHD1, EHMT2, EIF2A, EIF2AK2, EIF2B1, EIF2B3, EIF2B4, EIF2S1, EIF2S2, EIF3A, EIF3B, EIF3D, EIF3E, EIF3F, EIF3G, EIF3H, EIF3I, EIF3J, EIF3K, EIF3L, EIF3M, EIF4A1, EIF4A2, EIF4A3, EIF4B, EIF4E, EIF4G1, EIF4G2, EIF4H, EIF5, EIF5B, EIF6, ELAVL1, ELF1, ELMO1, ELOB, ELOC, EMD, EMG1, ENO1, ENY2, EPB41L2, EPM2AIP1, EPRS1, ERH, ERI1, ERLIN2, ERP29, ESD, ESYT1, ETF1, ETFB, EVL, EWSR1, EXOSC10, EXOSC2, EXOSC3, EZR, FABP5, FAIM, FAM107B, FAM111B, FAM120A, FAM50A, FANCI, FARSA, FARSB, FASN, FAU, FBL, FCRLA, FDPS, FEN1, FERMT3, FIP1L1, FKBP1A, FKBP3, FKBP4, FKBP5, FLII, FMR1, FNBP1, FOXK1, FRA10AC1, FRG1, FTSJ3, FUBP1, FUBP3, FUS, FXR1, FXR2, FYTTD1, G3BP1, G3BP2, G6PD, GALK1, GANAB, GAPDH, GARS1, GART, GATAD1, GATAD2A, GATAD2B, GBE1, GCN1, GDI2, GEMIN5, GFM1, GGA2, GIGYF2, GINS3, GIT2, GLRX3, GLS, GLYR1, GMPS, GNL2, GNL3, GNL3L, GOT2, GPATCH4, GPI, GPN1, GPN3, GRB2, GRHPR, GRSF1, GRWD1, GSR, GSTK1, GSTP1, GTF2B, GTF2E1, GTF2E2, GTF2F1, GTF2F2, GTF2I, GTF3C4, GTPBP1, GTPBP4, H1-2, H1-3, H1-5, H2AC21, H2AX, H2BC14, H3-7, H4C1, HADH, HADHB, HARS1, HAT1, HAUS1, HAUS4, HAUS5, HAUS6, HAUS8, HCFC1, HCLS1, HDAC1, HDAC2, HDGF, HDHD5, HDLBP, HEATR1, HELLS, HGS, HINT1, HIP1R, HK1, HK2, HLTF, HMCES, HMG20A, HMGA1, HMGB2, HMGCS1, HNRNPA0, HNRNPA1, HNRNPA1L3, HNRNPA2B1, HNRNPA3, HNRNPAB, HNRNPD, HNRNPDL, HNRNPF, HNRNPH1, HNRNPH2, HNRNPH3, HNRNPK, HNRNPL, HNRNPLL, HNRNPM, HNRNPR, HNRNPU, HNRNPUL1, HNRNPUL2, HP1BP3, HSD17B10, HSD17B4, HSP90AA1, HSP90AB1, HSP90B1, HSPA5, HSPA8, HSPA9, HSPD1, HSPH1, HUWE1, HVCN1, HYOU1, IARS1, IDH2, IDH3A, IDH3B, IFI16, IGF2BP3, IK, IKZF1, IKZF3, ILF2, ILF3, ILKAP, IMMT, IMP4, IMPDH1, IMPDH2, ING5, INPP5D, INTS13, INTS3, IPO5, IPO7, IQGAP1, IRAG2, ISG20, ISY1, ITSN2, JAKMIP3, JPT1, JPT2, KARS1, KAT14, KAT6A, KAT7, KAT8, KCTD18, KCTD20, KDM1A, KDM2B, KDM5A, KDM5C, KDM5D, KGD4, KHDRBS1, KHSRP, KIAA0753, KIAA1143, KIF11, KIF15, KIF22, KIF2A, KIF2C, KIF4A, KIF5B, KIFC1, KMT2C, KPNA2, KPNA3, KPNB1, KRR1, L3MBTL2, LAP3, LAPTM5, LARP1, LARP4, LARP4B, LARP7, LARS1, LAS1L, LASP1, LBR, LCP1, LDB1, LDHA, LDHB, LENG8, LIG1, LIMA1, LIMD2, LLPH, LMAN1, LMNB1, LMNB2, LONP1, LONP2, LPXN, LRBA, LRCH4, LRPPRC, LRRC40, LRRC47, LRRC59, LRRFIP1, LSG1, LSM12, LSP1, LTA4H, LUC7L, LUC7L2, LUC7L3, LYAR, LYN, LYPLA1, MACF1, MACROH2A1, MAD1L1, MAGOH, MAGOHB, MAK16, MAP1S, MAP2K1, MAP4, MAP4K1, MAP4K4, MAP7D1, MAPK1, MAPK8IP3, MAPRE1, MAPRE2, MARS1, MAT2A, MAT2B, MATR3, MAX, MBD2, MBD3, MBIP, MCCC1, MCCC2, MCM2, MCM3, MCM4, MCM5, MCM6, MCM7, MCRS1, MCTS1, MDC1, MDH1, MDH2, MDN1, ME2, MEAF6, MED1, MED4, MEF2B, MEF2C, MEF2D, MEMO1, METAP1, METAP2, MFAP1, MGA, MIB1, MICAL1, MIF, MKI67, MLF2, MLH1, MOB3A, MORC2, MPHOSPH10, MPHOSPH8, MRE11, MRPL11, MRPL13, MRPL14, MRPL15, MRPL17, MRPL28, MRPL3, MRPL39, MRPL47, MRPL48, MRPS11, MRPS2, MRPS22, MRPS23, MRPS31, MRPS33, MRPS5, MRPS7, MRTO4, MS4A1, MSH2, MSH6, MSN, MTA1, MTA2, MTA3, MTDH, MTHFD1, MTHFD1L, MTPN, MTREX, MUS81, MYBBP1A, MYCBP2, MYEF2, MYH10, MYH14, MYH9, MYL6, MYO18A, MYO1E, MYO1G, N4BP3, NAA10, NAA15, NAA50, NACA, NACC1, NAMPT, NANS, NAP1L1, NAP1L4, NAPG, NARS1, NASP, NAT10, NCAPD2, NCAPH, NCBP1, NCBP2, NCBP3, NCKAP1L, NCOA5, NCOR1, NDC1, NDC80, NDUFS2, NECAP2, NEDD8, NEK9, NELFE, NEMF, NFKB1, NIFK, NIP7, NKAP, NKRF, NMD3, NMT1, NOB1, NOC2L, NOC3L, NOC4L, NOL10, NOL6, NOL7, NOL9, NOLC1, NONO, NOP14, NOP16, NOP2, NOP53, NOP56, NOP58, NOSIP, NPEPPS, NPM1, NPM3, NSA2, NSD3, NSF, NSUN2, NSUN5, NT5C3A, NTPCR, NUCLEOLIN, NUDC, NUDCD2, NUDT21, NUFIP2, NUMA1, NUP107, NUP133, NUP153, NUP155, NUP160, NUP205, NUP210, NUP214, NUP35, NUP54, NUP93, NUP98, NUSAP1, NVL, NXF1, OFD1, OGDH, OGFR, OGT, OLA1, OPA1, ORC2, OSBP, OSBPL3, OSBPL8, OSTF1, OTUD4, OXCT1, PA2G4, PABPC1, PABPC4, PABPN1, PACSIN2, PAICS, PAK1IP1, PAK2, PALM2AKAP2, PAPSS1, PARN, PARP1, PARP4, PATL1, PATZ1, PAWR, PAX5, PAXBP1, PAXIP1, PBK, PCBP1, PCBP2, PCF11, PCGF1, PCGF6, PCID2, PCLAF, PCM1, PCMT1, PCNA, PCNP, PCNT, PDAP1, PDCD11, PDCD4, PDCD5, PDCD6, PDCD6IP, PDE12, PDHA1, PDHB, PDHX, PDIA3, PDIA4, PDIA6, PDLIM1, PDLIM7, PDRG1, PDS5A, PDS5B, PDXDC1, PEBP1, PEF1, PELP1, PES1, PFDN2, PFDN6, PFKL, PFKM, PFKP, PFN1, PGAM5, PGD, PGK1, PHB1, PHB2, PHF12, PHF5A, PHF6, PHRF1, PIBF1, PICALM, PIK3AP1, PIN1, PIN4, PINX1, PIP4K2A, PKM, PLCG1, PLCG2, PLEC, PLK1, PLRG1, PML, PMPCA, PNN, PNO1, PNPT1, POGZ, POLD1, POLD2, POLDIP3, POLR1C, POLR1D, POLR1E, POLR1G, POLR2A, POLR2B, POLR2C, POLR2E, POLR2L, POLR2M, POLR3A, POLR3B, POLR3C, POLR3D, POLR3E, POLR3F, POLR3G, POLR3K, PON1, PPA1, PPAN, PPHLN1, PPIA, PPIB, PPIG, PPIH, PPIL4, PPM1A, PPM1G, PPP1CA, PPP1CB, PPP1R12A, PPP1R18, PPP1R8, PPP1R9B, PPP2R1A, PPP2R2A, PQBP1, PRDX1, PRDX2, PRDX3, PRDX5, PRDX6, PRKACA, PRKAR1A, PRKCA, PRKCD, PRKCSH, PRKDC, PRKRA, PRMT1, PRMT5, PRP4K, PRPF19, PRPF3, PRPF31, PRPF38A, PRPF38B, PRPF39, PRPF4, PRPF40A, PRPF6, PRPF8, PRPSAP2, PRRC2A, PRRC2B, PRRC2C, PSIP1, PSMA1, PSMA2, PSMA3, PSMA4, PSMA5, PSMA6, PSMB2, PSMB6, PSMC1, PSMC2, PSMC3, PSMC4, PSMC5, PSMC6, PSMD1, PSMD11, PSMD12, PSMD13, PSMD2, PSMD3, PSMD4, PSMD6, PSMD7, PSMD9, PSME2, PSME3, PSMG1, PSMG2, PSPC1, PTBP1, PTBP3, PTCD3, PTK2B, PTPN2, PTPRS, PUF60, PUM1, PUM3, PUS7, PWP2, PYCR2, PYCR3, PYM1, QARS1, QKI, RAB10, RAB11FIP1, RAB14, RAB21, RAB35, RAB3GAP1, RAB3IP, RAB5C, RAB7A, RAB8A, RABL3, RAC1, RAC2, RACK1, RAD21, RAD50, RAE1, RALY, RAN, RANBP1, RANBP2, RANBP3, RANGAP1, RARS1, RASAL3, RAVER1, RB1, RBBP4, RBBP5, RBBP6, RBBP7, RBBP8, RBM10, RBM12, RBM12B, RBM14, RBM15, RBM17, RBM22, RBM25, RBM26, RBM27, RBM28, RBM3, RBM33, RBM34, RBM39, RBM4, RBM42, RBM5, RBM6, RBM7, RBM8A, RBMX, RBX1, RCC1, RCC2, RCOR1, RECQL, RECQL5, REL, RERE, REXO4, RFC1, RFC2, RFC3, RFC4, RFC5, RFTN1, RFX5, RFXAP, RGS10, RHOA, RIF1, RING1, RNASEH2A, RNASEH2B, RNF114, RNF2, RNF20, RNF40, RNGTT, RNMT, RNPS1, RO60, ROCK1, RPA1, RPA3, RPAP1, RPAP2, RPAP3, RPF2, RPL10, RPL10A, RPL11, RPL12, RPL13, RPL13A, RPL14, RPL15, RPL17, RPL18, RPL18A, RPL19, RPL21, RPL22, RPL22L1, RPL23, RPL23A, RPL24, RPL26, RPL27, RPL27A, RPL28, RPL29, RPL3, RPL30, RPL31, RPL32, RPL34, RPL35, RPL35A, RPL36, RPL36AL, RPL37A, RPL38, RPL4, RPL5, RPL6, RPL7, RPL7A, RPL7L1, RPL8, RPL9, RPLP2, RPN1, RPN2, RPRD2, RPS10, RPS11, RPS12, RPS13, RPS14, RPS15, RPS15A, RPS16, RPS17, RPS18, RPS19, RPS2, RPS20, RPS21, RPS23, RPS24, RPS25, RPS27, RPS27L, RPS28, RPS29, RPS3, RPS3A, RPS4X, RPS4Y1, RPS5, RPS6, RPS7, RPS8, RPS9, RRM1, RRM2, RRM2B, RRP1, RRP12, RRP15, RRP1B, RRP9, RRS1, RSBN1L, RSL1D1, RSRC2, RTCA, RTCB, RTF2, RTRAF, RUFY1, RUNX1, RUVBL1, RUVBL2, RYBP, SACM1L, SAFB, SAFB2, SAMD1, SAMHD1, SAP18, SARNP, SARS1, SART1, SART3, SBDS, SCAF1, SCAF11, SCFD1, SCP2, SCYL3, SDAD1, SEC16A, SEC23B, SEC31A, SEC61A1, SEC61B, SEH1L, SENP3, SEPTIN1, SEPTIN11, SEPTIN2, SEPTIN6, SEPTIN7, SEPTIN9, SERBP1, SERPINB9, SETD1A, SETDB1, SF1, SF3A1, SF3A2, SF3A3, SF3B1, SF3B2, SF3B3, SF3B5, SF3B6, SFPQ, SH3GL1, SH3GLB1, SH3GLB2, SH3KBP1, SHKBP1, SHMT1, SHMT2, SIN3B, SLBP, SLC4A1AP, SLIRP, SLTM, SMARCA4, SMARCA5, SMARCB1, SMARCC1, SMARCC2, SMARCD2, SMARCE1, SMC1A, SMC2, SMC3, SMC4, SMC5, SMCHD1, SMU1, SNAP23, SND1, SNRNP200, SNRNP27, SNRNP40, SNRNP70, SNRPA, SNRPA1, SNRPD1, SNRPD2, SNRPD3, SNRPE, SNRPF, SNU13, SNW1, SNX1, SNX2, SNX27, SNX6, SON, SORD, SP1, SPATS2, SPC24, SPEN, SPTAN1, SPTBN1, SPTBN2, SRI, SRP14, SRP54, SRP68, SRP72, SRP9, SRPK1, SRPRA, SRRM1, SRRM2, SRRT, SRSF1, SRSF10, SRSF11, SRSF2, SRSF3, SRSF4, SRSF5, SRSF6, SRSF7, SRSF9, SS18, SSB, SSBP1, SSRP1, STAG2, STAT6, STAU1, STAU2, STEEP1, STIM1, STIP1, STK10, STK24, STK4, STMN1, STRAP, STRBP, STRN, STT3B, STXBP2, SUGP2, SUGT1, SUMO2, SUPT16H, SUPT5H, SUPT6H, SURF6, SUZ12, SWAP70, SYF2, SYK, SYMPK, SYNCRIP, TAF15, TAGLN2, TALDO1, TARDBP, TASOR, TASOR2, TATDN2, TBC1D15, TBC1D31, TBCA, TBCB, TBL1XR1, TBL2, TBL3, TCEA1, TCERG1, TCOF1, TCP1, TECR, TERF2, TERF2IP, TEX10, TFAM, TFDP1, TFDP2, TFIP11, TFRC, THOC2, THRAP3, THYN1, TIA1, TIAL1, TIPRL, TKT, TLE3, TLN1, TMA16, TMA7, TMEM102, TMOD3, TMPO, TMSB4X, TNPO1, TNPO3, TOE1, TOMM34, TOP1, TOP2A, TOP2B, TP53, TP53BP1, TPD52, TPGS1, TPI1, TPM3, TPM4, TPR, TPX2, TRA2A, TRA2B, TRAP1, TRIM21, TRIM22, TRIM24, TRIM25, TRIM28, TRIM33, TRIP11, TRIR, TRMT112, TRMT1L, TSFM, TSLIG2, TSLIG3A, TSLIG3B, TSR1, TTC9C, TTLL12, TTLL5, TUBA4A, TUBB, TUBB3, TUBB4B, TUBB6, TUBGCP2, TUBGCP3, TUFM, TWF2, TXLNA, TXLNG, TXNDC17, TXNL1, U2AF1, U2AF2, U2SURP, UBA1, UBAP2L, UBE2I, UBE2K, UBE2M, UBE2O, UBR4, UBR5, UBTF, UBXN1, UHRF1, UPF1, UQCRC2, URGCP, URI1, USP10, USP11, USP14, USP39, USP42, USP5, USP7, UTP11, UTP14A, UTP18, UTP3, UTP6, VAMP8, VAPA, VAPB, VARS1, VASP, VAV1, VCL, VCP, VCPIP1, VDAC2, VPS13C, VPS33A, VPS35, VPS4A, VPS4B, VRK1, WAC, WASF2, WBP11, WDHD1, WDR1, WDR18, WDR3, WDR33, WDR36, WDR43, WDR46, WDR5, WDR70, WDR74, WDR76, WDR82, WIPF1, WIZ, WNK1, WTAP, WWP2, XAB2, XPO1, XPO5, XPOT, XRCC5, XRCC6, XRN2, YAF2, YARS1, YBX1, YEATS2, YEATS4, YLPM1, YTHDC1, YTHDF2, YTHDF3, YWHAB, YWHAE, YWHAG, YWHAQ, YWHAZ, ZBTB12, ZC3H11A, ZC3H13, ZC3H14, ZC3H15, ZC3H18, ZC3H4, ZC3HAV1, ZCCHC8, ZFC3H1, ZFR, ZHX2, ZMYM2, ZMYND8, ZNF207, ZNF22, ZNF24, ZNF318, ZNF326, ZNF512, ZNF592, ZNF622, ZNF638, ZNF644, ZNF687, ZNRF2, ZW10, ZYX
